Paper: PMC3504403
Gene lists read by software from the paper's tables and supplementary files (Rummagene). Names were converted to human gene symbols, whatever the organism studied; row order is not kept.

Column: TRT2012-218183.pdf-0-DQA1; TRT2012-218183.nxml--Gene
Caption: and pulmonary tuberculosis. Genes implicated in PBC lay within both HLA and non-HLA regions (**Table 2**)  Major susceptibility genes associated with tuberculosis [141, 142] and primary biliary cirrhosis [133–140], as reported through genome wide association studies. Note that no positive associations are significantly shared between primary biliary cirrhosis (PBC) and pulmonary tuberculosis (TB)HLADR8DQB1DRB1DQA1DQA2Non-HLASTAT4SPIBIRF5IL12AIL12RBMMEL1CXCR5NFKB1JAG1DYNLRB2EBF1TMEFF2CCL17HAUS6PENKTXNDC4
Genes (16): SPIB, IL12A, TMEFF2, MMEL1, IRF5, PENK, EBF1, CCL17, STAT4, HAUS6, JAG1, IL12RB1, DYNLRB2, ERP44, NFKB1, CXCR5
